Paper: PMC9840905
Gene lists read by software from the paper's tables and supplementary files (Rummagene). Names were converted to human gene symbols, whatever the organism studied; row order is not kept.

Column: supplementary_files_tkac050.docx-0-Genes
Caption: analysis, among which 30 proteins showed upward trends and 18 proteins showed downward trends (**Table S1**)  Click here for additional data file
Genes (37): FGA, DDX55, MSN, APOA4, XAB2, CA1, S100A9, PKM, MMP9, CA2, SERPINA11, SAA4, HSPA8, ITIH1, HBG2, APCS, FTL, APOB, PTX3, YWHAE, SOD1, PRDX6, HRNR, TMEM198, PRDX2, F2, C4BPA, DDT, SRGN, CAT, VCP, CAPN1, TALDO1, PIGR, HBG1, ALB, PLA2G7

Column: supplementary_files_tkac050.docx-2-Gene
Caption: analysis, among which 30 proteins showed upward trends and 18 proteins showed downward trends (**Table S1**)  Click here for additional data file
Genes (21): APOC1, APOC2, PRDX2, HBD, F13A1, ALDOA, S100A9, SERPINA10, BLVRB, YWHAE, CA1, CA2, HBB, PRDX6, LYZ, APOC4, F13B, PPIA, CAT, S100A8, HBA1
